Paper: PMC6483354
Gene lists read by software from the paper's tables and supplementary files (Rummagene). Names were converted to human gene symbols, whatever the organism studied; row order is not kept.

Column: pone.0215987.s009.xlsx-S7_Table-S7_Table_Lists_of_differentially_genes_in_LUPUS_patients_before_and_after_the_cell_subtype_proportion_adjustment_PC-ces
Caption: **S7 Table**  Lists of differentially genes in LUPUS patients before and after the cell subtype proportion adjustment (PC-ces).(XLSX)  Click here for additional data file
Genes (427): ABCA13, ABCB1, ABLIM1, ACP3, ACSL1, ADAM15, ADAMTS2, ADGRE3, ADGRG1, ADGRG5, ADORA3, ADRB2, AGAP1, AGPAT2, AHCY, AKR1C3, AKR1C4, ALDH1A1, ALDH2, ALDOA, ALOX5, ANAPC16, ANG, ANKRD20A1, ANKRD33, ANKRD55, ANXA2R, ARB2A, ARG1, ARK2C, ARL4C, ASGR2, ASPM, ASTE1, ATM, ATP2B4, AUTS2, AXIN2, AZU1, BAG3, BATF3, BCL11B, BST1, C1QC, C1orf21, C3AR1, CA5B, CALM1, CAMK2N1, CAPG, CARNS1, CCDC174, CCL4L2, CCL5, CCR3, CCSER2, CD14, CD160, CD163, CD19, CD1C, CD2, CD244, CD247, CD33, CD40LG, CD96, CDCA5, CDCA7, CDKN1C, CEACAM1, CEACAM6, CEACAM8, CEBPA, CEMIP2, CENPW, CEP78, CERK, CES1, CFLAR, CFP, CITED4, CKAP4, CLC, CLDND2, CLEC4C, CLIC3, CLIC4, COLGALT2, COLQ, CREG1, CRY1, CST3, CST7, CTSH, CTSW, CYFIP1, CYTIP, DDX46, DEFA1, DEFA1B, DEFA3, DEFA4, DESI1, DHRS3, DRAM1, DUSP14, DYRK2, DYSF, E2F2, EAF2, EDAR, EHD4, ELANE, ENPP4, ENPP5, ENTPD1, EOMES, EPSTI1, ERBB2, F5, FAH, FAR2, FASLG, FBN2, FBXO32, FCER1A, FCGR1A, FCGRT, FCN1, FCRL5, FCRL6, FES, FEZ1, FGFBP2, FSCN1, FUT4, FXYD6, FYN, GALNT11, GAPDH, GARRE1, GASK1B, GATA2, GFOD1, GIMAP5, GIMAP7, GK5, GLS, GNA15, GNG2, GNLY, GNPTAB, GPD1L, GPR183, GPR68, GRN, GZMA, GZMB, GZMH, H1-0, H1-10, HAPSTR1, HDC, HEBP2, HEG1, HENMT1, HERC1, HGD, HK3, HLX, HMGB2, HNRNPDL, HOPX, HP, HPGD, HPSE, HSF2, HVCN1, IDH1, IFI27, IFI44, IFI44L, IFI6, IFNGR2, IGF2R, IGIP, IGLL1, IL17RA, IL18R1, IL18RAP, IL2RB, IL7R, IMPA2, IRAK3, ITGAM, ITK, KIAA1671, KIF21A, KIR2DL1, KIR2DL3, KIR2DL4, KIR2DS3, KIR2DS5, KIR3DL1, KIR3DL2, KIR3DL3, KLF12, KLRB1, KLRC1, KLRC2, KLRC3, KLRD1, KLRF1, KLRG1, KRT73, KYNU, LAMP5, LCN2, LGALS3BP, LHFPL2, LINGO2, LITAF, LRP3, LRRC26, LTBR, LXN, LYPD2, MACF1, MAGEE1, MAN2B1, MAP3K7CL, MATK, MBP, MCEMP1, MEX3C, MGST1, MGST2, MMP23B, MMP8, MMP9, MPO, MRFAP1L1, MS4A2, MS4A6A, MSRB1, MTARC1, MTSS1, MYBL1, MYD88, NCALD, NCF2, NCF4, NCR3, NEXN, NKG7, NLRC3, NMT2, NMUR1, NPC1, NPL, NPRL2, NQO2, NTRK1, NTSR1, NUAK1, OAF, OAS1, OGFRL1, OLFM4, OLFML2A, OLIG1, ORM1, OSBPL5, OTOF, PADI4, PAFAH2, PALLD, PCYOX1, PDCD4, PDGFD, PDGFRB, PDZD4, PEPD, PGD, PID1, PKM, PLEKHA1, PLEKHF1, PLEKHG3, PLEKHM2, PLXNB2, PNMA3, POM121C, PPP1R13B, PPP2R2B, PRAM1, PRDM1, PRF1, PRKCH, PRKCQ, PRSS23, PTGDR, PTGDR2, PTGDS, PTGER4, PTPN4, PTPRM, PYCARD, PYGL, PYHIN1, QPCT, QSOX1, RAB11FIP5, RAB22A, RAP2A, RAPGEF6, RBM47, RENBP, RFTN1, RHOBTB3, RHOC, RNASE1, RNASE2, RNASE3, RNASE4, RNF125, RNF144A, RNH1, RPA2, RPS7, RSBN1, RUNX3, S100A12, S100A8, S100A9, S1PR3, S1PR5, SAMD3, SBK1, SCPEP1, SCRN1, SERPINB1, SERPINB10, SERPINB8, SESN1, SETMAR, SH2D1B, SIGLEC1, SIGLEC16, SIRPA, SKAP1, SLC15A4, SLC1A7, SLC20A1, SLC38A10, SLC45A3, SLCO4C1, SLFN13, SMARCD3, SNRK, SOCS2, SORL1, SORT1, SPATS2L, SPOCK2, SPON2, STAT4, STX7, SULT1A2, SULT1A3, SULT1A4, SYT11, SYTL2, SYTL3, TACC3, TACSTD2, TAF15, TALDO1, TARP, TBC1D2, TBC1D31, TCN2, TENT4B, TFDP1, TGFBR3, TIMP2, TKTL1, TMEM121B, TMEM144, TMEM181, TNFRSF21, TOGARAM2, TOR4A, TOX2, TPM2, TRABD2A, TRIM51, TRIP6, TSEN54, TSHZ1, TSPO, TSPOAP1, TTC16, TTC38, TXK, TYMS, UAP1L1, UBTD1, UHRF1, USP18, VCAN, VEZF1, VSIG4, WFDC1, YBX3, YES1, ZBTB16, ZC3HAV1, ZNF17, ZNF211, ZNF264, ZNF329, ZNF573, ZNF830, ZNF831, ZYX

Column: pone.0215987.s006.xlsx-S4_Table-S4_Table_A_list_of_differentially_expressed_genes_with_PCs_PC1-PC5_and_PC9_of_cell_subtype_proportion_adjustment_Healthy-Severe_Asthma
Caption: **S4 Table**  A list of differentially expressed genes with PCs (PC1-PC5 and PC9) of cell subtype proportion adjustment (Healthy-Severe Asthma).(XLSX)  Click here for additional data file
Genes (281): ABCA13, ABCB4, ABLIM1, ACSL1, ADGRG3, ADORA3, ALOX15, AMIGO1, ANKRD22, ANXA3, APBA2, APOBEC3A_B, APOBR, AQP3, ARG1, ASGR2, ATAD5, ATP5ME, AZU1, BACH2, BCL11A, BCL2A1, BCL7A, BLNK, BMX, C2CD2, C3AR1, CAMP, CARD16, CARD6, CARM1, CASP5, CCDC17, CCDC50, CCL23, CCPG1, CCR6, CD163, CD177, CD22, CD24, CD27, CD52, CD72, CD79A, CEACAM6, CEACAM8, CEBPE, CELSR3, CENPW, CES1, CFD, CKS2, CLC, CLEC4D, CLEC5A, CLIC3, COL5A3, COMMD8, COX6C, COX7C, COXFA4, CRISP3, CSTA, CTSG, CUX2, CYP4F12, CYP4F2, CYSTM1, DACH1, DAPK2, DEFA1, DEFA4, DFFB, DOCK10, DPH3, DRAM1, DSC2, DUSP5, DYSF, EBF1, ECHDC3, ELANE, ELOVL4, ENTPD1, EPHX2, EPSTI1, EVI2A, EXOC8, F5, FAM124B, FAM171A1, FAS, FCGR1A, FCMR, FCRL1, FCRLA, FOLR3, FOSB, GALNT14, GAPT, GAR1, GARRE1, GPC2, GPM6B, GPR18, GPR34, GPR84, GRB10, GSKIP, GZMA, H1-3, H2AC8, HBG1, HCAR3, HK3, HLA-DOB, HLA-DQA1, HP, HSP90AB1, HSPE1-MOB4, HTATSF1, IDO1, IFI44, IFI44L, IGK, IL18, IL1R2, IL4R, IL5RA, IL6ST, INSC, INTS2, KCNA3, KCTD21, KRT77, LAMP3, LCN2, LGALS12, LILRA4, LIN7A, LPAR4, LRG1, LRRC70, LRRN3, LTF, LY96, MAN1C1, MATR3, MCEMP1, MMP8, MMP9, MORC4, MPO, MRC1, MRPL13, MS4A1, MS4A3, MYZAP, MZB1, NAF1, NAT1, NCF4, NDUFA1, NDUFB3, NELL2, NFIL3, NIBAN3, NLRP7, NME9, NOG, NOP14, NQO2, NSMCE2, NT5C2, NUP107, NXT1, OLAH, OLFM4, OLIG1, OLIG2, OLR1, OPN3, ORM1, P2RX5, PAQR6, PDCD10, PGLYRP1, PI3, PIK3C2B, PIK3R6, PIWIL4, PLEKHA1, PLEKHG1, PNPLA1, POLR2K, PPAT, PPBP, PPM1K, PROS1, PRSS33, PTPRK, PYGL, PZP, RAB13, RAB32, RAB33B, REEP4, RETN, RGP1, RNASE2, RNASE3, RNF175, RNF182, ROPN1L, RPL22L1, RPL26L1, RPL34, RPS27L, RPS3A, RPS7, RSL24D1, S100A12, S100A8, SAMSN1, SCML1, SEMA4C, SERPINF1, SFXN2, SGMS1, SHISA4, SLC16A10, SLC22A4, SLC24A3, SLC25A20, SLC26A8, SLC29A1, SLC37A3, SLC5A9, SLCO4C1, SLPI, SPIB, ST6GALNAC3, STAP1, STRBP, SULT1B1, TAFA1, TCF4, TCL1A, TCN1, TGIF2, TLR2, TLR5, TMEM52B, TMEM88, TNFRSF21, TP53I3, TPST1, TRIB2, TSPAN13, TSPYL5, TSR2, TXN, TZMP1, UBL5, UNG, UQCRQ, VPREB3, VSIG4, VSTM1, WRN, ZCCHC18, ZNF267, ZNF275, ZNF285, ZNF354A, ZNF467, ZNF658, ZNF662, ZNF703, ZNF816-ZNF321P

Column: pone.0215987.s008.xlsx-S6_Table-S6_Table_Lists_of_cell_subtype_proportion_adjustment_eliminated_genes_and_newly_identified_genes
Caption: S5 and **S6**  Lists of cell subtype proportion adjustment eliminated genes and newly identified genes.(XLSX)  Click here for additional data file
Genes (69): ADCY4, AFAP1L2, AK5, ALPL, AQP9, ATF7IP2, BANK1, BEX1, BTLA, CCR7, CD1C, CHCHD10, CHIT1, CKLF-CMTM1, CRY1, CXXC5, CYB5R4, CYBRD1, DDHD2, DHRS13, DHRS9, DPP4, EMC2, ETS1, EVL, FADD, GAL3ST4, HACD2, HLA-DQB1, IL18RAP, IPMK, KCNJ15, KMO, LAMTOR5, LUC7L, MEGF9, MYD88, NRG1, P2RY10, PADI4, PELP1, PFKFB2, PLIN4, PLPP5, PMEPA1, PRKX, QPCT, RAB30, RCAN3, RGPD5, RRAGD, S100A9, S100P, SHMT2, SHQ1, SIGLEC5, SLC22A1, SLC22A15, SLC35F2, SPP1, SRPK1, SUPV3L1, TBC1D4, TEX10, TOP6BL, TRPM6, TSPYL2, WDFY3, ZNHIT6

Column: pone.0215987.s008.xlsx-S6_Table-Unnamed_6
Caption: S5 and **S6**  Lists of cell subtype proportion adjustment eliminated genes and newly identified genes.(XLSX)  Click here for additional data file
Genes (10): ALOX15, CD52, CKS2, FAM124B, GSKIP, IFI44, NSMCE2, OLIG2, RPL34, RSL24D1

Column: pone.0215987.s005.xlsx-S3_Table-S3_Table_A_list_of_differentially_expressed_genes_with_cell_subtype_proportion_actual_cell_proportion_adjustment_Healthy-Severe_Asthma
Caption: **S3 Table**  A list of differentially expressed genes with cell subtype proportion (actual cell proportion) adjustment (Healthy-Severe Asthma).(XLSX)  Click here for additional data file
Genes (123): ABCA13, ADORA3, ANKRD22, ANXA3, APOBR, ARG1, ATAD5, AZU1, BCL11A, BCL2A1, BLNK, CAMP, CARM1, CCL23, CCR6, CD177, CD24, CD52, CEACAM6, CEACAM8, CEBPE, CLC, CLEC4D, CLEC5A, CLIC3, CMPK2, COL5A3, COMMD8, COX6C, COX7C, COXFA4, CRISP3, CTSG, CUX2, CYP4F12, DAPK2, DEFA1, DEFA4, DUSP5, EBF1, ELANE, ELOVL4, EPSTI1, EVI2A, F5, FAM171A1, FCGR1A, FCRL1, FOSB, GALNT14, GAPT, GPR34, GPR84, GRB10, H2AC8, HCAR3, HERC5, HLA-DQA1, HP, IDO1, IFI44, IFI44L, INSC, KCTD21, LAMP3, LCN2, LILRA4, LTF, LY96, MAN1C1, MCEMP1, MMP8, MPO, MS4A3, MYZAP, MZB1, NAF1, NDUFB3, NOG, OLAH, OLFM4, OLIG1, OLR1, ORM1, PI3, PLEKHG1, PNPLA1, POLR2K, PPBP, PRSS33, PZP, RAB13, RETN, RGPD5, RNASE2, RNASE3, RPL22L1, RPS27L, RPS3A, RPS7, RSAD2, S100A12, SCML1, SERPINF1, SHISA4, SLC26A8, SLC29A1, SLPI, ST6GALNAC3, TAFA1, TCL1A, TCN1, TLR5, TNFRSF21, TNFSF4, TPPP3, TPST1, TSPAN13, VSIG4, VSTM1, ZNF658, ZNF703, ZNF816-ZNF321P

Column: pone.0215987.s004.xlsx-S2_Table-S2_Table_A_list_of_differentially_expressed_genes_without_cell_subtype_proportion_adjustment_Healthy-Severe_Asthma
Caption: **S2 Table**  A list of differentially expressed genes without cell subtype proportion adjustment (Healthy-Severe Asthma).(XLSX)  Click here for additional data file
Genes (339): ABCA13, ABCB4, ABLIM1, ACSL1, ADCY4, ADGRG3, ADORA3, AFAP1L2, AK5, ALPL, AMIGO1, ANKRD22, ANXA3, APBA2, APOBEC3A_B, APOBR, AQP3, AQP9, ARG1, ASGR2, ATAD5, ATF7IP2, ATP5ME, AZU1, BACH2, BANK1, BCL11A, BCL2A1, BCL7A, BEX1, BLNK, BMX, BTLA, C2CD2, C3AR1, CAMP, CARD16, CARD6, CARM1, CASP5, CCDC17, CCDC50, CCL23, CCPG1, CCR6, CCR7, CD163, CD177, CD1C, CD22, CD24, CD27, CD72, CD79A, CEACAM6, CEACAM8, CEBPE, CELSR3, CENPW, CES1, CFD, CHCHD10, CHIT1, CKLF-CMTM1, CLC, CLEC4D, CLEC5A, CLIC3, COL5A3, COMMD8, COX6C, COX7C, COXFA4, CRISP3, CRY1, CSTA, CTSG, CUX2, CXXC5, CYB5R4, CYBRD1, CYP4F12, CYP4F2, CYSTM1, DACH1, DAPK2, DDHD2, DEFA1, DEFA4, DFFB, DHRS13, DHRS9, DOCK10, DPH3, DPP4, DRAM1, DSC2, DUSP5, DYSF, EBF1, ECHDC3, ELANE, ELOVL4, EMC2, ENTPD1, EPHX2, EPSTI1, ETS1, EVI2A, EVL, EXOC8, F5, FADD, FAM171A1, FAS, FCGR1A, FCMR, FCRL1, FCRLA, FOLR3, FOSB, GAL3ST4, GALNT14, GAPT, GAR1, GARRE1, GPC2, GPM6B, GPR18, GPR34, GPR84, GRB10, GZMA, H1-3, H2AC8, HACD2, HBG1, HCAR3, HK3, HLA-DOB, HLA-DQA1, HLA-DQB1, HP, HSP90AB1, HSPE1-MOB4, HTATSF1, IDO1, IFI44L, IGK, IL18, IL18RAP, IL1R2, IL4R, IL5RA, IL6ST, INSC, INTS2, IPMK, KCNA3, KCNJ15, KCTD21, KMO, KRT77, LAMP3, LAMTOR5, LCN2, LGALS12, LILRA4, LIN7A, LPAR4, LRG1, LRRC70, LRRN3, LTF, LUC7L, LY96, MAN1C1, MATR3, MCEMP1, MEGF9, MMP8, MMP9, MORC4, MPO, MRC1, MRPL13, MS4A1, MS4A3, MYD88, MYZAP, MZB1, NAF1, NAT1, NCF4, NDUFA1, NDUFB3, NELL2, NFIL3, NIBAN3, NLRP7, NME9, NOG, NOP14, NQO2, NRG1, NT5C2, NUP107, NXT1, OLAH, OLFM4, OLIG1, OLR1, OPN3, ORM1, P2RX5, P2RY10, PADI4, PAQR6, PDCD10, PELP1, PFKFB2, PGLYRP1, PI3, PIK3C2B, PIK3R6, PIWIL4, PLEKHA1, PLEKHG1, PLIN4, PLPP5, PMEPA1, PNPLA1, POLR2K, PPAT, PPBP, PPM1K, PRKX, PROS1, PRSS33, PTPRK, PYGL, PZP, QPCT, RAB13, RAB30, RAB32, RAB33B, RCAN3, REEP4, RETN, RGP1, RGPD5, RNASE2, RNASE3, RNF175, RNF182, ROPN1L, RPL22L1, RPL26L1, RPS27L, RPS3A, RPS7, RRAGD, S100A12, S100A8, S100A9, S100P, SAMSN1, SCML1, SEMA4C, SERPINF1, SFXN2, SGMS1, SHISA4, SHMT2, SHQ1, SIGLEC5, SLC16A10, SLC22A1, SLC22A15, SLC22A4, SLC24A3, SLC25A20, SLC26A8, SLC29A1, SLC35F2, SLC37A3, SLC5A9, SLCO4C1, SLPI, SPIB, SPP1, SRPK1, ST6GALNAC3, STAP1, STRBP, SULT1B1, SUPV3L1, TAFA1, TBC1D4, TCF4, TCL1A, TCN1, TEX10, TGIF2, TLR2, TLR5, TMEM52B, TMEM88, TNFRSF21, TP53I3, TPST1, TRIB2, TRPM6, TSPAN13, TSPYL2, TSPYL5, TSR2, TXN, TZMP1, UBL5, UNG, UQCRQ, VPREB3, VSIG4, VSTM1, WDFY3, WRN, ZCCHC18, ZNF267, ZNF275, ZNF285, ZNF354A, ZNF467, ZNF658, ZNF662, ZNF703, ZNF816-ZNF321P, ZNHIT6

Column: pone.0215987.s007.xlsx-S5_Table-Unnamed_1
Caption: **S5**  A list of cell type-specific gene from PBMC scRNA-seq data.(XLSX)  Click here for additional data file
Genes (1796): A1BG, AAK1, ABCC3, ABHD15, ABHD17A, ABI3, ABRACL, ACAA1, ACAA2, ACADVL, ACAP1, ACP1, ACP5, ACRBP, ACTB, ACTG1, ACTN1, ACTN4, ACTR2, ACTR3, ADA, ADA2, ADAP2, ADCY7, ADGRE1, ADGRE2, ADGRE5, ADGRG1, ADGRG5, ADI1, ADIPOR1, ADISSP, ADPGK, ADRM1, AGTRAP, AHCY, AHNAK, AIF1, AKAP13, AKAP19, AKAP9, AKIRIN2, AKR1A1, AKR7A2, ALDH2, ALDOA, ALOX5AP, AMD1, ANAPC11, ANAPC16, ANKRD12, ANKRD13A, ANP32A, ANP32B, ANXA1, ANXA11, ANXA2, ANXA5, ANXA6, AP1S2, AP2A1, AP2M1, AP2S1, AP3S1, APAF1, APBB1IP, APEX1, APH1A, APLP2, APMAP, APOBEC3A, APOBEC3C, APOBEC3G, APP, AQP3, ARF1, ARF4, ARF5, ARF6, ARFGAP3, ARGLU1, ARHGAP15, ARHGAP17, ARHGAP24, ARHGAP27, ARHGAP30, ARHGAP45, ARHGAP9, ARHGDIA, ARHGDIB, ARHGEF1, ARID3A, ARL4A, ARL4C, ARL6IP1, ARL6IP4, ARL6IP5, ARPC1B, ARPC2, ARPC3, ARPC4, ARPC5, ARPC5L, ARRB2, ASAH1, ASGR1, ASIP, ATG101, ATG3, ATM, ATOSA, ATOX1, ATP1A1, ATP1B3, ATP2A3, ATP2B1, ATP5F1A, ATP5F1B, ATP5F1C, ATP5F1D, ATP5F1E, ATP5IF1, ATP5MC1, ATP5MC2, ATP5MC3, ATP5ME, ATP5MF, ATP5MG, ATP5MJ, ATP5MK, ATP5PB, ATP5PD, ATP5PF, ATP6AP2, ATP6V0B, ATP6V0D1, ATP6V0E1, ATP6V1F, ATP6V1G1, ATPAF2, ATRAID, AURKAIP1, B2M, B4GALT1, BAG1, BANF1, BANK1, BAX, BAZ1A, BBLN, BCAP31, BCAS4, BCKDK, BCL11A, BCL11B, BCL2A1, BCL7A, BEX3, BEX4, BID, BIN1, BIN2, BIRC3, BLK, BLNK, BLOC1S1, BLVRA, BLVRB, BNIP2, BNIP3L, BRD2, BRI3, BRK1, BSG, BST2, BTF3, BTG1, BTG2, BZW1, C11orf58, C12orf57, C12orf75, C19orf33, C19orf38, C1QBP, C1orf162, C5AR1, C6orf62, C9orf78, CA2, CALHM6, CALM1, CALM2, CALM3, CALR, CAMK1, CANX, CAP1, CAPG, CAPN2, CAPNS1, CAPZA1, CAPZA2, CAPZB, CARD16, CARD19, CARHSP1, CASP1, CASP4, CAST, CAT, CAVIN2, CBFA2T3, CBX6, CCDC12, CCDC186, CCDC50, CCDC69, CCDC85B, CCDC88A, CCDC88C, CCL3, CCL3L3, CCL4, CCL5, CCND3, CCNI, CCNL1, CCR7, CCT7, CD14, CD160, CD164, CD19, CD2, CD22, CD24, CD247, CD27, CD2AP, CD300A, CD300C, CD300E, CD300LF, CD302, CD33, CD36, CD37, CD3D, CD3E, CD3G, CD4, CD40, CD44, CD47, CD48, CD52, CD53, CD55, CD63, CD68, CD69, CD7, CD74, CD79A, CD79B, CD83, CD8A, CD8B, CD9, CD93, CD99, CDA, CDC25B, CDC37, CDC42, CDC42EP3, CDC42SE1, CDC42SE2, CDK2AP2, CDKN1C, CDKN2D, CDV3, CEBPA, CEBPB, CEBPD, CEBPG, CERK, CES1, CFAP119, CFAP410, CFD, CFL1, CFP, CHCHD10, CHCHD2, CHD9, CHMP1B, CHMP2A, CHMP4A, CHMP4B, CHMP5, CHP1, CHPT1, CHST12, CIAO2A, CIAO2B, CIB1, CIB2, CIMAP1B, CIRBP, CISD3, CKLF, CLDN5, CLEC10A, CLEC12A, CLEC2B, CLEC2D, CLEC4A, CLEC4C, CLEC7A, CLIC1, CLIC3, CLPTM1, CLTA, CLTB, CLTC, CLU, CMC1, CMIP, CMPK1, CMTM3, CMTM5, CMTM6, CNBP, CNDP2, CNIH4, CNN2, CNP, CNPY2, CNPY3, COMMD3, COMMD6, COMMD7, COMMD8, COMT, COPE, COPS9, COPZ1, CORO1A, CORO1B, CORO1C, COTL1, COX14, COX17, COX5A, COX5B, COX6A1, COX6B1, COX6C, COX7A2, COX7A2L, COX7B, COX7C, COX8A, COXFA4, CPNE1, CPPED1, CPVL, CRELD2, CRIP1, CRTAP, CSF1R, CSF2RA, CSF2RB, CSF3R, CSK, CSNK1E, CST3, CST7, CSTA, CSTB, CTDNEP1, CTNNB1, CTSA, CTSB, CTSC, CTSD, CTSH, CTSS, CTSW, CTSZ, CTTN, CUEDC1, CUTA, CUX1, CXCL16, CXCL8, CXCR3, CXCR4, CXXC5, CYB561A3, CYB5R3, CYBA, CYBB, CYBC1, CYC1, CYCS, CYFIP2, CYLD, CYRIB, CYTH1, CYTH4, CYTIP, DAAM1, DAB2, DAD1, DAPP1, DAZAP2, DBI, DBNL, DCK, DCPS, DCTN2, DCTN3, DDAH2, DDOST, DDT, DDX17, DDX18, DDX24, DDX5, DECR1, DEDD2, DEF8, DENND10, DERL3, DGCR6L, DGUOK, DHRS4L2, DHRS7, DNAJA1, DNAJB1, DNAJB11, DNAJB6, DNAJC3, DNAJC4, DNAJC7, DNAJC8, DNASE1L3, DOK2, DPEP2, DPP7, DPYSL2, DRAM2, DRAP1, DSTN, DUSP1, DUSP2, DUSP22, DUSP23, DUSP5, DUSP6, DYNLL1, EAF2, ECH1, EEF1A1, EEF1B2, EEF1D, EEF2, EFHD2, EID1, EIF1, EIF1AY, EIF1B, EIF2S2, EIF2S3, EIF3D, EIF3E, EIF3F, EIF3G, EIF3H, EIF3K, EIF3L, EIF3M, EIF4A1, EIF4A2, EIF4A3, EIF4B, EIF4EBP1, EIF4G2, EIF4H, EIF5, EIF5A, EIF6, ELF1, ELOB, EMB, EMC6, EMC7, EMILIN2, EMP3, ENO1, ENSA, ENY2, EPC1, EPN1, ERCC1, ERGIC3, ERICH1, ERN1, ERP29, ERP44, ETFA, ETHE1, ETS1, EVI2A, EVI2B, EVL, EZR, F13A1, FAABTP, FAAP20, FABP5, FAM107B, FAM110A, FAM177A1, FAM32A, FAU, FBL, FBXW5, FCER1A, FCER1G, FCER2, FCGR3A, FCGRT, FCMR, FCN1, FCRLA, FERMT3, FES, FEZ2, FGFBP2, FGL2, FGR, FIBP, FKBP11, FKBP1A, FKBP2, FKBP3, FKBP8, FLII, FLNA, FLOT1, FLT3, FLT3LG, FMNL1, FNBP1, FOS, FOSB, FOXP1, FPR1, FTH1, FTL, FUS, FUZ, FXYD5, FYB1, FYN, GAA, GABARAP, GABARAPL2, GADD45B, GALK1, GAPDH, GAPT, GAS2L1, GAS6, GBP2, GCA, GCH1, GCHFR, GDI2, GGA2, GGNBP2, GHITM, GIMAP4, GIMAP7, GLIPR1, GLIPR2, GLO1, GLRX, GLRX5, GLUL, GMFG, GMPR, GNA15, GNAI2, GNAI3, GNAS, GNAZ, GNB1, GNB2, GNG11, GNG2, GNG5, GNG7, GNLY, GNPTAB, GNS, GORASP2, GP1BA, GP9, GPBAR1, GPCPD1, GPR183, GPR65, GPX1, GPX4, GRAP2, GRB2, GRK2, GRK6, GRN, GRSF1, GSN, GSTK1, GSTO1, GSTP1, GTF2A2, GTF2I, GTF3A, GUK1, GYPC, GZMA, GZMB, GZMH, GZMK, GZMM, H1-10, H2AC6, H2AJ, H2AZ1, H2AZ2, H3-3A, H3-3B, H4C3, HACD4, HADHA, HCAR3, HCK, HCLS1, HCST, HEBP2, HERPUD1, HES4, HEXB, HEXIM1, HGD, HHEX, HIGD1A, HIGD2A, HINT1, HINT2, HLA-A, HLA-B, HLA-C, HLA-DMA, HLA-DMB, HLA-DPA1, HLA-DPB1, HLA-DQA1, HLA-DQB1, HLA-DRA, HLA-DRB1, HLA-E, HLA-F, HM13, HMGA1, HMGB1, HMGB2, HMGN1, HMGN2, HMGN3, HMOX1, HMOX2, HNRNPA0, HNRNPA1, HNRNPA2B1, HNRNPA3, HNRNPDL, HNRNPF, HNRNPK, HNRNPM, HOPX, HSBP1, HSD17B10, HSD17B11, HSP90AA1, HSP90AB1, HSP90B1, HSPA5, HSPA8, HSPB1, HSPE1, HVCN1, ICAM2, ICAM3, ID1, ID2, IDH2, IDH3A, IDS, IER2, IER5, IFI16, IFI27L2, IFI30, IFI35, IFITM1, IFITM2, IFITM3, IFNAR1, IFNAR2, IFNGR2, IGFLR1, IGSF6, IKZF1, IKZF3, IL10RA, IL10RB, IL13RA1, IL16, IL17RA, IL1B, IL2RB, IL2RG, IL32, IL3RA, IL4R, IL6R, IL7R, ILF2, IMP3, IMPA2, INSIG1, IQGAP1, IRAK3, IRF1, IRF2BP2, IRF7, IRF8, IRS2, ISCU, ISG15, ISG20, ITGA2B, ITGAE, ITGAL, ITGAM, ITGAX, ITGB1, ITGB2, ITGB7, ITM2B, ITM2C, ITSN2, IVD, JAK1, JAML, JCHAIN, JMJD1C, JPT1, JTB, JUN, JUNB, JUND, KARS1, KCNK6, KCTD12, KCTD5, KDELR1, KDELR2, KDM6B, KIF2A, KIF5B, KLF2, KLF3, KLF4, KLF6, KLRB1, KLRC1, KLRD1, KLRF1, KLRG1, KRTCAP2, KTN1, LACTB, LAIR1, LAMP1, LAMP5, LAMTOR1, LAMTOR2, LAMTOR4, LAMTOR5, LAP3, LAPTM4A, LAPTM5, LAT, LBH, LCK, LCP1, LDHA, LDHB, LDLRAD4, LDLRAP1, LEF1, LENG8, LEPROTL1, LGALS1, LGALS2, LGALS3, LGALS9, LGMN, LILRA1, LILRA2, LILRA4, LILRA5, LILRB1, LILRB2, LILRB3, LILRB4, LIMD2, LIMK2, LIMS1, LITAF, LMAN1, LMAN2, LMO2, LPAR6, LPCAT2, LPXN, LRP10, LRRC25, LRRC26, LRRFIP1, LSM10, LSM14A, LSM4, LSM6, LSP1, LST1, LTA4H, LTAP1, LTB, LUC7L3, LY6E, LY86, LY96, LYAR, LYL1, LYN, LYSMD2, LYST, LYZ, M6PR, MACROH2A1, MAF1, MAFB, MANF, MAP1A, MAP1LC3B, MAP2K2, MAP2K3, MAP2K6, MAP3K7CL, MAP4K1, MAPK1, MAPKAPK2, MAPKAPK3, MARCKS, MARCKSL1, MAT2A, MATK, MAX, MBD2, MBNL1, MBOAT7, MBP, MCL1, MCM5, MCOLN1, MCRIP1, MCUB, MDFIC, MDH2, MDM4, MED4, MEF2C, METTL9, MFSD1, MGAT1, MGST1, MGST2, MGST3, MICOS10, MIDN, MIEN1, MIF, MIF4GD, MIIP, MILR1, MIS18BP1, MKKS, MKRN1, MLEC, MLF2, MMD, MMP24OS, MNAT1, MNDA, MOB1A, MORF4L1, MORF4L2, MPC1, MPEG1, MPG, MPHOSPH8, MPP1, MPST, MRPL20, MRPL23, MRPL33, MRPL36, MRPL41, MRPL51, MRPL52, MRPS15, MRPS21, MS4A1, MS4A6A, MS4A7, MSN, MSRB1, MT2A, MTDH, MTMR11, MTMR14, MTPN, MTSS1, MVP, MX1, MYADM, MYBL2, MYD88, MYDGF, MYH9, MYL12A, MYL12B, MYL6, MYL6B, MYL9, MYO1F, MYO1G, MYO9B, MZB1, MZT2A, MZT2B, N4BP2L1, N4BP2L2, NAA38, NAAA, NACA, NADK, NAGA, NAGK, NAIP, NAMPT, NANS, NAP1L1, NAPA, NAPRT, NBDY, NBEAL1, NCF1, NCF2, NCF4, NCKAP1L, NCOA3, NCOA4, NCOR2, NCR3, NDFIP1, NDUFA1, NDUFA11, NDUFA12, NDUFA13, NDUFA2, NDUFA3, NDUFA6, NDUFA7, NDUFAB1, NDUFAF3, NDUFB1, NDUFB10, NDUFB11, NDUFB2, NDUFB3, NDUFB4, NDUFB5, NDUFB6, NDUFB7, NDUFB8, NDUFC2, NDUFS4, NDUFS5, NDUFS6, NDUFS7, NDUFS8, NDUFV2, NEDD8, NEK8, NENF, NFATC3, NFKBIA, NFKBIZ, NGLY1, NHERF1, NHP2, NIBAN3, NICOL1, NIN, NKG7, NME3, NME4, NMT1, NOP10, NOP53, NOP56, NOPCHAP1, NOSIP, NPC2, NPM1, NR3C1, NR4A1, NR4A2, NRDC, NRGN, NT5C, NT5C3A, NUCB1, NUCB2, NUCKS1, NUCLEOLIN, NUDC, NUDT1, NUDT5, NUMB, NUP214, NUTF2, OAS1, OAZ1, OAZ2, OCIAD2, ODC1, OFD1, OGFRL1, OGT, OPN3, ORAI2, OS9, OSBPL8, OSCAR, OST4, OSTC, OSTF1, P2RX5, P4HB, PA2G4, PABPC1, PABPC4, PACSIN1, PACSIN2, PAK1, PAPOLA, PARK7, PARP1, PARP10, PARVB, PARVG, PAXX, PBXIP1, PCBP1, PCGF5, PCSK7, PDCD10, PDCD4, PDIA3, PDIA4, PDIA6, PDLIM1, PDXK, PEBP1, PECAM1, PET100, PF4, PFDN2, PFDN5, PFKL, PFN1, PGAM1, PGK1, PGLS, PGRMC1, PHACTR1, PHB1, PHPT1, PHYKPL, PIK3AP1, PIK3IP1, PILRA, PIM1, PIN1, PIP4K2A, PITPNC1, PKIG, PKM, PKN1, PLAAT3, PLAAT4, PLAC8, PLAUR, PLBD1, PLCB2, PLCG2, PLD3, PLD4, PLEK, PLEKHF1, PLEKHJ1, PLEKHO1, PLIN3, PLP2, PLPP5, PLXNB2, PLXNC1, PMAIP1, PMF1, PNISR, PNMA1, PNN, PNRC1, POLE4, POLR2E, POLR2G, POLR2I, POLR2J3, POLR2K, POLR2L, POMP, POU2F2, PPA1, PPBP, PPDPF, PPIA, PPIB, PPM1A, PPM1F, PPM1G, PPM1K, PPM1N, PPP1CA, PPP1R12A, PPP1R14A, PPP1R14B, PPP1R15A, PPP1R18, PPP1R2, PPP2R1A, PPP2R5C, PPP4C, PPP6R1, PPT1, PRAM1, PRCP, PRDX1, PRDX2, PRDX5, PRDX6, PRELID1, PREX1, PRF1, PRKAR1A, PRKCB, PRKCH, PRMT2, PRMT2IP, PRPF38B, PRR13, PRRC2C, PSAP, PSEN1, PSENEN, PSMA2, PSMA3, PSMA4, PSMA7, PSMB1, PSMB10, PSMB3, PSMB5, PSMB6, PSMB8, PSMB9, PSMC4, PSMC5, PSMC6, PSMD4, PSMD8, PSMD9, PSME1, PSME2, PTBP1, PTCRA, PTGDR, PTGER2, PTGES3, PTMS, PTP4A2, PTPN18, PTPN6, PTPRA, PTPRC, PTPRE, PTPRS, PTRHD1, PTTG1IP, PYCARD, PYHIN1, R3HDM4, RAB10, RAB11A, RAB11B, RAB11FIP1, RAB27A, RAB27B, RAB31, RAB32, RAB34, RAB4B, RAB5C, RAB5IF, RAB7A, RAB8A, RABAC1, RABGAP1L, RAC1, RAC2, RACK1, RALB, RALGPS2, RALY, RAN, RAP1A, RAP1B, RARA, RASAL3, RASGRP2, RASSF2, RASSF5, RBBP4, RBBP6, RBIS, RBL2, RBM3, RBM39, RBM8A, RBP7, RBPJ, RBX1, RCSD1, REEP5, REPIN1, RER1, RETN, RGCC, RGS1, RGS10, RGS18, RGS19, RGS2, RHEX, RHOA, RHOB, RHOC, RHOF, RHOG, RHOH, RILPL2, RIN3, RIOK3, RIPOR2, RMC1, RMDN3, RNASE2, RNASE6, RNASET2, RNF11, RNF126, RNF13, RNF130, RNF135, RNF149, RNF166, RNF167, RNF181, RNF213, RNF5, RNF7, RNH1, RNPS1, ROGDI, ROMO1, RORA, RPA1, RPL13, RPL13A, RPL17, RPL18, RPL18A, RPL19, RPL21, RPL23, RPL23A, RPL26, RPL27, RPL28, RPL3, RPL36, RPL36AL, RPL38, RPL4, RPL41, RPL6, RPLP0, RPLP1, RPN2, RPS11, RPS15, RPS15A, RPS16, RPS17, RPS19, RPS19BP1, RPS2, RPS21, RPS26, RPS27L, RPS28, RPS29, RPS4Y1, RPS5, RPS9, RRAS, RRBP1, RRP7A, RSL1D1, RSRP1, RTF2, RTKN2, RTN3, RTN4, RUBCN, RUBCNL, RUFY1, RUNX2, S100A10, S100A11, S100A12, S100A4, S100A6, S100A8, S100A9, S1PR4, S1PR5, SAMD3, SAMHD1, SAMSN1, SAP18, SARAF, SAT1, SAT2, SCAF11, SCAMP4, SCAMP5, SCAND1, SCIMP, SCO2, SCP2, SCPEP1, SCT, SDCBP, SDF2L1, SDF4, SDHC, SDR39U1, SEC11A, SEC11C, SEC14L1, SEC61B, SEC61G, SEC62, SECTM1, SEL1L3, SELENOH, SELENOK, SELENOS, SELENOT, SELENOW, SELL, SELPLG, SERBP1, SERF2, SERINC3, SERP1, SERPINA1, SERPINB1, SERPINF1, SF1, SF3B2, SF3B5, SF3B6, SFT2D1, SFT2D2, SH2B3, SH3BGRL, SH3BGRL3, SH3BP1, SH3GLB1, SH3KBP1, SHD, SHFL, SHKBP1, SIGLEC10, SINHCAF, SIRPB1, SIVA1, SKAP1, SKAP2, SKP1, SLC11A1, SLC15A4, SLC16A3, SLC1A5, SLC25A3, SLC25A5, SLC25A6, SLC2A3, SLC2A6, SLC35H1, SLC39A3, SLC39A6, SLC3A2, SLC40A1, SLC43A2, SLC44A2, SLC4A10, SLC66A3, SLC7A5, SLC7A7, SLCO3A1, SLFN5, SLIRP, SMAP2, SMARCB1, SMCHD1, SMCO4, SMDT1, SMIM14, SMIM5, SMPD3, SNAP23, SND1, SNF8, SNN, SNRNP25, SNRPB, SNRPD2, SNRPE, SNRPF, SNRPG, SNRPN, SNU13, SNX10, SNX17, SNX2, SNX3, SOCS3, SOD1, SOD2, SON, SOX4, SP100, SPAG7, SPARC, SPCS1, SPCS2, SPCS3, SPG21, SPI1, SPIB, SPINT2, SPN, SPNS1, SPNS3, SPOCK2, SPON2, SPSB3, SQSTM1, SRGN, SRI, SRP14, SRP19, SRP72, SRPRA, SRRM2, SRSF2, SRSF3, SRSF5, SRSF7, SRSF9, SSH2, SSNA1, SSR1, SSR2, SSR3, SSR4, ST13, ST3GAL2, ST6GALNAC4, STAT3, STK10, STK17A, STK17B, STK4, STMN1, STMP1, STUB1, STX10, STX11, STX7, STXBP2, SUB1, SULF2, SULT1A1, SUMO3, SUN2, SUPT4H1, SUPT5H, SVIP, SWAP70, SYK, SYMPK, SYNE2, SYNGR1, SYNGR2, SYPL1, TACC1, TAF7, TAGLN2, TALDO1, TAOK3, TAP1, TAPBP, TAX1BP3, TBC1D10C, TBC1D4, TBCA, TBCB, TBX21, TBXAS1, TC2N, TCEA1, TCF25, TCF4, TCF7, TCF7L2, TCIRG1, TCL1A, TECR, TERF2IP, TESC, TFPT, TGFB1, TGFBI, THEMIS2, THOC7, TIMM10, TIMM13, TIMM8B, TIMP1, TIMP2, TKT, TLE4, TLE5, TLN1, TM9SF2, TMA7, TMBIM4, TMBIM6, TMC6, TMCO1, TMED10, TMED2, TMED3, TMED9, TMEM107, TMEM109, TMEM123, TMEM141, TMEM147, TMEM14B, TMEM14C, TMEM160, TMEM165, TMEM167A, TMEM179B, TMEM205, TMEM208, TMEM219, TMEM258, TMEM40, TMEM50A, TMEM59, TMEM91, TMIGD2, TMOD3, TMSB10, TMSB4X, TMX1, TNFAIP2, TNFAIP8, TNFRSF13B, TNFRSF13C, TNFRSF1B, TNFRSF21, TNFSF10, TNFSF13B, TNNC2, TNRC6B, TOMM7, TOP1, TOX4, TP53I13, TPI1, TPM1, TPM2, TPM3, TPM4, TPP1, TPPP3, TPR, TPST2, TPT1, TRA2B, TRABD, TRADD, TRAF3IP3, TRAF4, TRAM1, TRAPPC1, TREML1, TRIM22, TRIM44, TRMT1, TRMT112, TSC22D1, TSC22D3, TSC22D4, TSPAN13, TSPAN3, TSPO, TSPYL2, TSTD1, TTC3, TTC38, TTC39C, TUBA1A, TUBA1B, TUBA4A, TUBB, TUBB1, TUBB4B, TUBB6, TWF2, TXN, TXNDC17, TXNIP, TXNL4A, TYMP, TYROBP, U2AF1, UBA52, UBAC2, UBB, UBC, UBE2D2, UBE2E2, UBE2E3, UBE2J1, UBE2L3, UBE2S, UBL5, UBL7, UBXN1, UBXN4, UCHL3, UCP2, UFC1, UFM1, UGCG, UNC119, UNC93B1, UPK3A, UQCR10, UQCR11, UQCRB, UQCRC1, UQCRFS1, UQCRH, UQCRQ, USF2, UTRN, UXT, VAMP2, VAMP5, VAMP8, VAPA, VASP, VCAN, VCL, VCP, VEGFB, VEZF1, VIM, VMP1, VPREB3, VPS25, VPS28, VPS29, VPS35, VSIR, VTI1B, WARS1, WAS, WASF2, WBP2, WDFY2, WDR1, WDR83OS, WIPF1, WSB1, XBP1, XCL2, XRCC5, XRCC6, XRN2, YBX1, YBX3, YIF1B, YPEL3, YPEL5, YWHAB, YWHAE, YWHAH, YWHAQ, YWHAZ, ZAP70, ZBTB7A, ZDHHC12, ZDHHC17, ZEB2, ZFAND5, ZFP36, ZFP36L1, ZFP36L2, ZNF207, ZNF331, ZNF385A, ZNF428, ZNF703, ZNF706, ZNF791, ZNF90, ZNHIT1, ZYX
